Paper: PMC11491740
Source: Rummagene, which extracts columns of genes from supplementary tables. Genes are given as human symbols even where the study used another organism, and not in the table's order.

Column: skae272.nxml-Table_4-Gene
Genes (13): DES, TNNC1, MYLK2, MYH4, MYH1, ACTB, MYH7, TPM1, TNNT1, MYL6, ACTA1, TPM3, MYL2

Column: skae272.nxml-Table_5-Gene
Genes (6): GAPDH, ATP5F1B, ATP5F1D, MDH2, GAPDHS, AMPD1

Column: skae272.nxml-Table_6-Gene
Genes (14): ACTA1, ATP5F1B, HSPA4, HSPA1A, MDH1, ALB, WARS1, TF, AHSG, PGM1, SUCLA2, ALDH9A1, GDI2, SERPINA1

Column: skae272.nxml-Table_7-Gene
Genes (5): GSTM4, PRDX1, PRDX3, GSTP1, GSTM3

Column: skae272.nxml-Table_8-Gene
Genes (8): FKBP1A, EHD2, S100A1, PPP3CA, KNG1, ANXA3, CDH13, ANXA5

Column: skae272.nxml-Table_10-Gene
Genes (7): SMTNL1, CYRIB, TF, GC, GSN, WDR1, CCT2
